Paper: PMC13583099
Source: Rummagene, which extracts columns of genes from supplementary tables. Genes are given as human symbols even where the study used another organism, and not in the table's order.

Column: ADVS-9999-e77564-s001.xlsx-Supplment_table1-Table_S1_Gene_sets_used_for_signature_scoring_in_this_study; ADVS-13-e77564-s002.xlsx-Supplment_table1-Table_S1_Gene_sets_used_for_signature_scoring_in_this_study
Genes (5): GADD45G, TIPE2, CCL3, GZMH, GNLY

Column: ADVS-9999-e77564-s001.xlsx-Supplment_table1-Unnamed_1; ADVS-13-e77564-s002.xlsx-Supplment_table1-Unnamed_1
Genes (50): IRX5, MANSC4, PRELID3A, GOLGA8F, CENPF, NPM3, SEMA3C, LHFPL6, BATF, PAICS, CIB2, MPZL2, DLL3, LOC101929937, LOC102724560, CLGN, FBLN5, CDC42EP2, UNC13B, NPM2, ABCC4, CDH4, C16orf95, CSPG5, IQCJ-SCHIP1, CEBPE, TMEM170B, CTDSPL, CDK2, DPYSL4, TOM1L1, FLOT1, MYL9, ADGRG2, AGPAT2, TUBB4A, IGF2BP3, KHDRBS3, SYT15B, IL40, ARMCX4, CIB1, BUB1B-PAK6, SPINT2, CXCL13, PHOSPHO2-KLHL23, LOC105374298, DHRS2, GJC1, GPNMB

Column: ADVS-9999-e77564-s001.xlsx-Supplment_table1-Unnamed_2; ADVS-13-e77564-s002.xlsx-Supplment_table1-Unnamed_2
Genes (50): CHRNA5, ZNF488, NLRP3, MALSU1, CKB, PLAAT5, UPK1A, NCKAP1, ADCY1, CHAT, WDR17, CKMT1B, ARID5A, OSBPL1A, ADCY5, ARHGEF25, CCDC85A, PRSS21, ALPK2, MORN4, OSBPL10, ADD2, PPP1R13L, CMTM7, PGLYRP3, OR10P1, GJB6, UBE2C, LRIG3, DDIT4L, RMI2, PLAAT3, KCTD12, CHGB, SLC27A5, TRIM9, RAB42, NEK6, CAVIN3, SH2D1B, DMC1, ACOT7, STX1B, TMEM200A, RASGRP4, FSTL1, C12orf56, FILIP1L, ADCY6, IKBIP

Column: ADVS-9999-e77564-s001.xlsx-Supplment_table1-Unnamed_3; ADVS-13-e77564-s002.xlsx-Supplment_table1-Unnamed_3
Genes (19): PLEK, CTSA, GZMH, CTSH, GZMK, GZMA, PRF1, CTSW, GZMM, IFNG, CTSB, CTSC, CAPN2, GNLY, CTSD, SERPINB9, TNF, CST7, GZMB

Column: ADVS-9999-e77564-s001.xlsx-Supplment_table1-Unnamed_4; ADVS-13-e77564-s002.xlsx-Supplment_table1-Unnamed_4
Genes (31): KLRB1, EOMES, FOSL2, JUND, FOSB, ID3, ID2, BATF, NR4A1, CX3CR1, RUNX3, NR4A2, KLRG1, ZEB2, JUNB, FOS, TBX21, PRDM1, JUN, CD69, CD44, KLRD1, AHR, HOPX, STAT1, NKG7, CD38, FAS, FGFBP2, CD300A, STAT3
